Gene lists read by software from the paper's tables and supplementary files (Rummagene). Names were converted to human gene symbols, whatever the organism studied; row order is not kept.

Genes (10): CCL1, CCL11, CCL13, CCL14, CCL2, CCL3, CCL4, CCL5, CCL7, CCL8
Column: mmc1.docx-0-Nomenclature
Caption: Multimedia component 1

Genes (9): C12orf57, CCL1, CCL13, CCL14, CCL2, CCL5, CCL7, CCL8, CXCL10
Column: mmc1.docx-0-Colloquial_name
Caption: Multimedia component 1

Genes (14): CCL15, CCL16, CCL17, CCL18, CCL19, CCL20, CCL21, CCL22, CCL23, CCL24, CCL25, CCL26, CCL27, CCL28
Column: mmc1.docx-0-Nomenclature_1
Caption: Multimedia component 1

Paper: PMC9421921
